Paper: PMC8740472
Source: Rummagene, which extracts columns of genes from supplementary tables. Genes are given as human symbols even where the study used another organism, and not in the table's order.

Column: 12864_2021_Article_8159.nxml--Gene_Symbol
Caption: (i.e., GA or GP) that the learned model assigned for each gene in Table **9**  Targt genes with 5 features in different CP and their prediction resultsNOTCH1BIDIRF5CCRL2CASP1TAP2CTPS2
Genes (7): IRF5, CASP1, NOTCH1, TAP2, BID, CCRL2, CTPS2
